Gene lists read by software from the paper's tables and supplementary files (Rummagene). Names were converted to human gene symbols, whatever the organism studied; row order is not kept.

Genes (5): ATP7A DLST SLC31A1 PDHB DLAT
Column: Table1.DOCX-0-Gene_Name
Caption: Click here for additional data file

Paper: PMC9575963
